Paper: PMC5415306
Source: Rummagene, which extracts columns of genes from supplementary tables. Genes are given as human symbols even where the study used another organism, and not in the table's order.

Column: NIHMS838157-supplement-1.xlsx-Analysis_of_Hoxa9_binding_sites-Gene; NIHMS838157-supplement-1.xlsx-Analysis_of_Hoxa9_binding_sites-Gene_1
Caption: 8c,d, p=4.2×10−4. Targeting major classes of chromatin modifiers by a selected set of siRNAs (**Supplementary Table 1**)
Genes (24): JAG1 FZD5 MSTN DAAM2 HHIP PLCB4 GLI2 FGF12 FAS AXIN2 FGF13 PDGFRL BMP4 CAMK2D IL12A FOSL2 LTBP1 VEGFC PRICKLE1 MAML2 STAT3 NOTCH3 PTPRR FGF7
